Paper: PMC2821300
Source: Rummagene, which extracts columns of genes from supplementary tables. Genes are given as human symbols even where the study used another organism, and not in the table's order.

Column: 1471-213X-10-1.nxml--CE-RSCs
Caption: to be targeted by almost half of the miRNAs identified in each sample (Table **2**)  Genes predicted to be targets of the candidate miRNAs affecting mRNA levelsGeneACVR2ATNRC6BRICTORCLCN5HMGA2ZNF148CPEB3MECP2NFIBRP11-130N24.1AKT3ATXN1BRPF3BSNCCND2CCNJKLF13MGAONECUT2PAPPAPTPRDQKIRNF165SP1STC1ZFHX4ACCN2APPBP2CPEB4CUGBP2
Genes (29): ACVR2A, ARID4B, ARK2C, BTBD7, CELF2, CLCN5, CPEB2, CPEB4, DAGLA, DDX3X, E2F3, EPHA4, FBXO33, KPNA4, MED13, NAA15, PDE4D, PTPRD, QKI, RSBN1, SETD7, SIX4, SLC4A4, SOX11, SP1, STC1, YOD1, ZFPM2, ZNF148

Column: 1471-213X-10-1.nxml--Adult
Genes (29): ACVR2A, ATXN1, BRPF3, CCNJ, CLCN5, CPD, CPEB3, CPEB4, DCX, DTNA, FRMD4A, GABBR2, HMGA2, IGF2BP1, ISL1, KLF12, MECP2, MGA, MITF, MMP16, NFIB, QKI, RICTOR, RIMS4, SP1, STC1, TNRC6B, ZBTB39, ZNF148

Column: 1471-213X-10-1.nxml--Unnamed_4
Genes (29): ACVR2A, AKT3, APPBP2, ARK2C, ASIC1, ATXN1, BRPF3, BSN, CCND2, CCNJ, CELF2, CLCN5, CPEB3, CPEB4, HMGA2, KLF13, MECP2, MGA, NFIB, ONECUT2, PAPPA, PTPRD, QKI, RICTOR, SP1, STC1, TNRC6B, ZFHX4, ZNF148
